Paper: PMC11598349
Gene lists read by software from the paper's tables and supplementary files (Rummagene). Names were converted to human gene symbols, whatever the organism studied; row order is not kept.

Column: fmed-11-1468561.nxml-Table_1-Gene
Genes (6): CTNNB1, NFE2L2, BCL2, EGFR, NFKB1, MAPK3
